Gene lists read by software from the paper's tables and supplementary files (Rummagene). Names were converted to human gene symbols, whatever the organism studied; row order is not kept.

Genes (8): ATP5PF, F10, F2, F3, F5, F7, F9, PRB1
Column: pharmaceutics-14-01037.nxml--Step
Caption: with varying proportions of HPMC from 100 to 600 mg (Step I stage in **Table 2**)  The content of spray-dried powder formulationStep IF2F3Step IIF5F6F7Step IIIF9F10PM

Paper: PMC9143058
